Gene lists read by software from the paper's tables and supplementary files (Rummagene). Names were converted to human gene symbols, whatever the organism studied; row order is not kept.

Genes (2100): AADAT, AAMP, AAR2, AARD, ABCA1, ABCB6, ABCC10, ABCC3, ABCC4, ABCC5, ABHD14B, ABHD4, ABL1, ABRAXAS1, ACER2, ACIN1, ACOT11, ACOX1, ACOX3, ACOXL, ACP6, ACSF2, ACSF3, ACSL5, ACSM6, ACTG2, ACTN1, ACTR3C, ACTR8, ACVR2A, ADAM10, ADAM19, ADAM33, ADAMTSL4, ADARB1, ADCK2, ADD1, ADGRA2, ADGRD1, ADGRF1, ADGRG6, ADH5, ADNP, ADNP2, ADRB3, ADSS2, AEBP2, AFAP1, AFF3, AFF4, AFG2B, AGRN, AHR, AIDA, AKAP10, AKAP13, AKAP7, AKAP8, AKR1B10, AKR1C1, AKR1C2, AKR1C3, AKT1, ALDH16A1, ALDH1B1, ALDH1L1, ALG11, ALG12, ALKAL1, ALKBH1, ALKBH8, ALOX5, AMIGO2, AMOTL1, ANAPC4, ANGPTL2, ANKFN1, ANKFY1, ANKMY2, ANKRA2, ANKRD11, ANKRD13A, ANKRD16, ANKRD27, ANKRD50, ANKRD65, ANKS1A, ANO6, ANTXR2, ANXA11, ANXA6, AP1S3, AP3M1, AP4E1, APCDD1, APCDD1L, APEX1, APLF, APOBEC3C, APOBEC3F, APOL1, APOL4, AQP3, AQR, ARAP3, ARB2A, ARFGEF1, ARFGEF2, ARFIP1, ARHGAP1, ARHGAP10, ARHGEF12, ARHGEF18, ARHGEF25, ARID1A, ARID1B, ARID2, ARID4A, ARMC10, ARMH3, ARPC2, ARPIN, ARRDC1, ARSI, ARSK, ASB13, ASB7, ASCC2, ASCL2, ASH1L, ASH2L, ASS1, ASTL, ASXL2, ATAD3C, ATE1, ATF6, ATF6B, ATF7IP2, ATG10, ATG14, ATG5, ATIC, ATP11B, ATP1A4, ATP2B4, ATP8B1, ATP9B, ATRAID, AXIN2, AZIN1, B3GALNT2, B3GALT4, B3GNT3, B3GNT9, B4GALT4, B4GALT5, BAG1, BAG2, BAHD1, BAMBI, BAZ1B, BAZ2B, BBS1, BBX, BCAR3, BCAS3, BCAT2, BCKDHB, BCL9, BCL9L, BCLAF1, BDKRB2, BECN1, BEND5, BHLHE41, BICDL2, BICRA, BICRAL, BLOC1S4, BLOC1S5, BMP2, BMP3, BMP4, BMP5, BMPR1A, BOC, BOLA1, BPHL, BRAF, BRD10, BRD3, BRK1, BROX, BTBD16, BTBD7, BTBD8, BTF3, BTG2, C10orf143, C14orf93, C15orf40, C1QTNF7, C1R, C1RL, C1S, C1orf21, C4orf36, C5orf34, C6orf47, C6orf89, C8orf82, C8orf88, C9orf85, CAB39L, CACNA1H, CACNB2, CACUL1, CALD1, CAMK2G, CAPG, CAPN1, CAPN8, CAPS, CAPZB, CARD11, CARF, CASC3, CASP6, CAST, CAVIN2, CBFA2T2, CBLC, CBX7, CC2D2A, CCDC102A, CCDC122, CCDC142, CCDC159, CCDC174, CCDC6, CCDC60, CCDC61, CCDC69, CCDC71, CCNDBP1, CCNG1, CCNI, CCNL2, CCNO, CCNT2, CCSER1, CCZ1, CD2AP, CD46, CD9, CD96, CDAN1, CDC14B, CDC23, CDC42, CDC42BPA, CDC42BPB, CDC42EP5, CDC50B, CDC5L, CDH26, CDIPT, CDK12, CDK20, CDK8, CDKAL1, CDKL1, CDKN1C, CDR2, CDYL, CEBPD, CENPC, CEP104, CEP290, CEP350, CEP44, CEP85L, CERT1, CFAP44, CFD, CGB7, CHCHD4, CHD3, CHD4, CHD6, CHD8, CHD9, CHERP, CHFR, CHMP2B, CHMP3, CHMP4B, CHRM2, CHRM3, CHST14, CILP, CIMAP3, CIZ1, CLDN23, CLDN4, CLEC10A, CLEC3A, CLINT1, CLIP4, CLMB, CLN3, CMTM6, CMTM7, CNBP, CNGA1, CNKSR3, CNN1, CNOT1, CNOT11, CNOT3, CNOT6L, CNTN1, CNTN3, COG3, COL16A1, COL19A1, COL24A1, COL6A1, COL6A2, COMMD6, COP1, COQ7, COQ8B, CORO1B, CORO1C, CORO2A, COX15, CPA6, CPNE1, CPNE3, CRACR2B, CRCP, CREBBP, CREBRF, CREG1, CRISPLD2, CROT, CRTAC1, CRTAP, CRTC3, CRYBG1, CRYZ, CSGALNACT1, CSNK1A1, CSNK2A1, CSNK2A3, CSRP1, CTCF, CTDSP1, CTDSPL, CTF1, CTNND1, CTPS1, CTSD, CTSH, CUEDC1, CUL1, CUL9, CUTC, CUX1, CWF19L2, CXADR, CXXC1, CYB5A, CYP24A1, CYP27C1, CYP4B1, CYP4F11, CYP4F12, CYREN, CZIB, D2HGDH, DAP, DAP3, DAPK1, DAZAP2, DBT, DCAF10, DCAF16, DCAF17, DCAF5, DCAF7, DCAKD, DCHS1, DCLRE1C, DCP1B, DCPS, DCTN5, DCUN1D4, DDI2, DDIT4, DDX19A, DDX23, DDX42, DDX47, DDX50, DDX6, DENND1B, DENND2B, DENND2D, DENND4C, DENND6A, DES, DET1, DFFA, DGKA, DGKH, DGLUCY, DHRS13, DHRS2, DHX29, DHX35, DHX40, DHX58, DHX8, DHX9, DIDO1, DIMT1, DIO3, DIPK2A, DIS3, DIS3L, DIS3L2, DISP1, DIXDC1, DLG5, DMBX1, DNAAF5, DNAAF9, DNAJC1, DNAJC13, DNASE2, DNM2, DNMBP, DNMT3B, DNPEP, DNTTIP1, DORIP1, DPAGT1, DPF2, DPYSL3, DSG2, DTWD1, DUS4L, DUSP16, DUSP2, DVL2, DVL3, DYM, DYNC1I1, DYNC1I2, DYRK1A, DZIP1L, EBF4, EBLN2, ECHDC1, EDAR, EDARADD, EDNRA, EEF1A1, EEF2, EEF2K, EEIG2, EFCAB14, EGLN3, EHBP1L1, EHF, EHMT1, EIF2AK3, EIF2B1, EIF2D, EIF2S3B, EIF3B, EIF3D, EIF3E, EIF3F, EIF3H, EIF3L, EIF4B, EIF4EBP2, EIF4G2, ELAVL1, ELF1, ELF3, ELF5, ELK4, ELP2, EMILIN1, EML2, ENAH, ENGASE, ENTPD3, ENTPD5, ENTPD7, ENTREP3, EP300, EPC1, EPC2, EPHA3, EPN3, EPS8, ERBB2, ERC1, ERCC4, ERCC6L2, ERI2, ERICH1, ERICH5, ERLIN1, ERLIN2, ERMAP, ERMP1, ERN2, ERVFRD-1, ERVV-1, ETS2, EVA1C, EVC2, EVPLL, EVX1, EXOC1L, EXOC3, EXOC4, EXOC7, EZR, F11R, F3, FAABTP, FABP5, FADD, FAM110C, FAM114A1, FAM117A, FAM117B, FAM120A, FAM120AOS, FAM120B, FAM13A, FAM13B, FAM149A, FAM161B, FAM162A, FAM174B, FAM185A, FAM20B, FAM219B, FAM3B, FAM78B, FAN1, FARP1, FAXC, FBH1, FBLN1, FBP1, FBXL12, FBXL22, FBXL7, FBXO38, FBXO8, FBXW10B, FBXW4, FCF1, FCHSD1, FCRLB, FERMT1, FERMT2, FGGY, FHIP2A, FHIP2B, FILIP1, FIP1L1, FKRP, FLII, FLNB, FLOT2, FLYWCH1, FNBP1, FOXA1, FOXF1, FOXI2, FOXN3, FOXP1, FOXP2, FOXQ1, FRY, FSBP, FSTL4, FUCA1, FXN, FXYD3, FXYD6, FYCO1, FZD6, FZD7, GAA, GALNT1, GALNT11, GAREM1, GATA2, GATA3, GATA5, GATA6, GATAD1, GBP2, GBP3, GCC2, GCLC, GCNT4, GDAP2, GDE1, GDF15, GDPGP1, GGT6, GID4, GID8, GJC1, GLIS1, GLP2R, GLYR1, GMCL1, GNA14, GNAL, GNAQ, GNE, GNGT1, GNL3, GNPDA1, GOLGA1, GOLPH3L, GOLT1A, GON4L, GORASP1, GOSR1, GPD1L, GPR108, GPR137B, GPR156, GPR15LG, GPR39, GPR87, GPX2, GRB10, GRHL2, GRIP1, GRTP1, GSR, GSTM1, GSTM2, GSTM4, GTF2A1L, GTF2B, GTF2IRD1, GTF2IRD2, GTF2IRD2B, GTF3C3, GUCA1C, H1-10, H3-3B, HACD3, HAND1, HAS3, HBP1, HCAR1, HDAC1, HDAC7, HEATR6, HECTD2, HELQ, HELZ, HERPUD2, HES1, HFE, HGSNAT, HHAT, HHIP, HIF3A, HIGD2A, HK1, HLCS, HMGN4, HMGXB4, HNMT, HNRNPF, HNRNPU, HNRNPUL1, HNRNPUL2, HOXA1, HOXA10, HOXA11, HOXA13, HOXA2, HOXA3, HOXA5, HOXA6, HOXA7, HOXA9, HOXB6, HOXB7, HOXD1, HPGD, HPS1, HPS3, HPS6, HPSE2, HS1BP3, HS3ST1, HS3ST5, HSCB, HSD17B2, HSF4, HSPB8, HSPG2, HTATIP2, HYI, HYKK, ID1, ID3, IDH1, IFNA10, IFNE, IFT140, IFT38, IGSF3, IKBKB, IL17RC, IL2, ILDR1, ILK, IMPA2, INAVA, INO80, INO80B, INPP5B, INPPL1, INTS10, INTS11, INTS14, INTS15, INTS4, INTS5, INTS8, INTS9, IPO7, IPO8, IQANK1, IRAK1BP1, IRAK2, IRF2, IRF2BP1, IRF2BPL, IRF3, IRS1, ITCH, ITGA5, ITGB6, ITIH5, ITPKB, ITPR1, ITPRIPL2, JADE2, JAK1, JCAD, JMY, JPT2, KANK1, KANK2, KANSL1, KANSL1L, KANSL3, KAT5, KAT6B, KAT7, KCNH4, KCNJ15, KCNK6, KCNMA1, KCNMB1, KCNN4, KCNQ4, KCNS2, KCTD18, KCTD7, KDELR1, KDM1A, KDM2A, KDM3A, KDM3B, KDM4A, KDM4E, KDM5A, KHDC4, KHDRBS1, KHNYN, KHSRP, KIAA2013, KIF13A, KIF7, KITLG, KLF3, KLF5, KLHDC2, KLHDC7A, KLHL17, KLHL21, KLHL24, KLHL27, KLHL36, KLHL42, KLHL5, KMT2A, KRABD2, KRIT1, KRR1, KRT18, KRT19, KRTAP5-9, KRTCAP3, KYAT1, KYAT3, LAMA5, LAMB3, LAMC3, LARGE1, LARP7, LATS1, LBR, LCOR, LDAF1, LDAH, LDB1, LENG1, LEPROT, LGALS8, LGMN, LIG3, LIMS2, LIPH, LMO3, LMOD1, LONP2, LPAR3, LPCAT3, LPP, LRATD1, LRBA, LRCH3, LRFN3, LRFN5, LRIG3, LRP10, LRP11, LRP5, LRRC14, LRRC3, LRRC41, LRRFIP1, LRRK1, LRSAM1, LSM11, LTBR, LTN1, LYPD6, LYPLA1, LYPLA2, LYRM1, LYSMD1, LZTS2, M6PR, MAB21L3, MACROH2A2, MAF1, MAMDC2, MAML2, MAML3, MAN1A1, MAN1A2, MANBA, MANBAL, MAP2K7, MAP3K20, MAP4K5, MAPK14, MAPK7, MAPKAP1, MAPRE1, MARF1, MARK1, MAST2, MAST4, MAT2A, MAT2B, MATN2, MAVS, MBD5, MCC, MCCC1, MCCC2, MCIDAS, MCM3, MCM9, MCMBP, MCPH1, MDFI, MEAK7, MECOM, MED1, MED16, MED17, MED20, MED21, MED22, MEIS2, METAP1, METTL14, METTL16, METTL25B, METTL27, METTL4, MFAP3L, MGA, MGMT, MGST2, MICAL1, MICALL1, MIER2, MIGA2, MINDY3, MIPOL1, MKRN1, MKX, MLH3, MLLT1, MLLT10, MLXIP, MMRN2, MNT, MOB1A, MORC3, MPP7, MPZL2, MR1, MRGPRD, MRGPRF, MRI1, MRNIP, MRPL10, MRPL43, MRPS27, MSH3, MSX2, MTA1, MTA2, MTAP, MTFMT, MTHFSD, MTO1, MTR, MTRF1, MTRFR, MTX3, MUC20, MUL1, MUS81, MUSK, MXRA7, MYBBP1A, MYCL, MYH11, MYL9, MYLK, MYO6, MYOCD, MYOF, MYSM1, MYZAP, N4BP2, N4BP2L2, NAA16, NAALADL2, NACC2, NADK2, NADSYN1, NAGA, NBPF3, NBR1, NCK2, NCKAP1, NCKAP1L, NCOA2, NCOR1, NDNF, NEK9, NELFA, NEURL1B, NEURL2, NFAT5, NFATC2IP, NFATC3, NFATC4, NFE2L2, NFIA, NFKBIL1, NFRKB, NHEJ1, NIBAN1, NIPAL2, NIPAL4, NIPBL, NMD3, NME4, NME6, NOA1, NOB1, NOL8, NOP14, NOP53, NOTCH1, NPAS2, NPAT, NPFFR2, NR1H2, NR2C2AP, NR2F1, NR2F6, NR3C2, NRBP1, NRDE2, NRP2, NSA2, NSD3, NSMAF, NSMCE2, NSMCE4A, NSUN6, NT5C, NT5C2, NT5DC3, NTAN1, NTF4, NTNG1, NUB1, NUBP1, NUDT13, NUDT22, NUMA1, NUMB, NVL, NXN, NYNRIN, OAS1, OLFML2A, OMA1, OR10A3, OR10A4, OR10A5, OR10G7, OR10G8, OR10H1, OR10H2, OR10H3, OR10H4, OR10H5, OR11H4, OR13A1, OR13C4, OR1A2, OR1G1, OR1J1, OR1L1, OR1L3, OR1L6, OR1L8, OR1M1, OR1Q1, OR2G3, OR4A15, OR4D10, OR4E2, OR4K5, OR4N5, OR4Q3, OR51A4, OR51D1, OR51F2, OR51M1, OR56B4, OR5AN1, OR5B2, OR5D18, OR5M11, OR5P2, OR5P3, OR5T3, OR6C70, OR6K6, OR7A10, OR8B8, OR8H2, OR8H3, OR8K1, OR8U1, OR9G1, OR9G4, ORAI3, ORC5, OSBPL10, OSBPL5, OSR1, OVOL1, OXSR1, P2RX1, P2RY14, P4HA3, PABPC1, PACS1, PADI3, PAIP1, PALB2, PALLD, PAMR1, PAPOLA, PAQR7, PARD3, PARL, PARM1, PARN, PARP16, PARP3, PARP4, PARVA, PATZ1, PAWR, PBRM1, PBX1, PBX2, PCBD1, PCCA, PCDH7, PCED1B, PCF11, PCMTD1, PCYOX1, PDCD2, PDCD7, PDCL3, PDE1C, PDE3B, PDE4D, PDGFRA, PDLIM7, PDPN, PDPR, PDZRN3, PEDS1, PELI2, PEX11A, PEX13, PEX14, PEX19, PEX39, PFKL, PFKP, PGM2, PGM5, PGPEP1, PHB2, PHC3, PHF12, PHF19, PHF2, PHF3, PHLDB2, PHOSPHO2, PIAS1, PIAS3, PIBF1, PIEZO1, PIGB, PIGG, PIGN, PIGO, PIGP, PIGV, PIGZ, PIK3IP1, PIK3R4, PIM1, PIM3, PITPNB, PITX1, PITX2, PKIG, PKN1, PKN2, PLA2G2A, PLA2G2F, PLA2G4A, PLAGL1, PLAT, PLCD1, PLCD3, PLCD4, PLEKHA2, PLEKHA5, PLEKHA7, PLEKHF1, PLEKHH3, PLEKHN1, PLEKHO1, PLPP1, PLPP2, PLPP3, PLPP6, PLPPR4, PLSCR3, PLXNA2, PM20D2, PMPCB, POC1B, POFUT1, POGK, POLD3, POLR1D, POM121, POPDC1, POT1, POU2AF3, POU5F1, POU5F1B, POU6F2, PPARG, PPARGC1B, PPFIBP2, PPIE, PPIG, PPM1F, PPM1L, PPM1N, PPP1CC, PPP1R10, PPP1R11, PPP1R12A, PPP1R12B, PPP1R26, PPP1R37, PPP1R3B, PPP1R3G, PPP2R5A, PPP2R5C, PPP2R5E, PPP4R1, PPP6R3, PRAC1, PRAMEF25, PRCP, PRDM2, PRDM6, PRDM8, PREP, PRICKLE2, PRIMPOL, PRKAG2, PRKCD, PRKD1, PRKRA, PRMT6, PROM2, PROSER3, PRPF8, PRR12, PRRC2C, PRSS23, PRUNE1, PRUNE2, PSCA, PSEN2, PSMD9, PSMG2, PTCD1, PTCH1, PTGES, PTGIS, PTGR1, PTGS1, PTPN13, PTPN2, PTPRF, PTPRK, PTPRQ, PTPRS, PTPRU, PTTG2, PUM2, PURA, PUSL1, PXMP4, PXN, PYCR2, PYGB, PYGO2, PYROXD1, PYROXD2, QARS1, QRFP, QSOX1, RAB11A, RAB23, RAB29, RAB34, RAB44, RAB5B, RABGAP1, RAD50, RAD54B, RAI1, RALBP1, RALGAPB, RANBP3, RANBP3L, RAP1A, RAP2B, RARB, RASSF6, RAVER1, RBBP4, RBBP8NL, RBFOX3, RBL2, RBM12, RBM27, RBM42, RBPJ, RBPMS, RBPMS2, RD3, REEP1, REL, RELA, RELCH, RERE, REST, REV1, RGL2, RGS2, RHBDD1, RHBDL2, RIC8A, RIOK3, RIPK1, RIPPLY3, RIT1, RNASEH2B, RNASEL, RNF111, RNF145, RNF150, RNF167, RNF169, RNF185, RNF19A, RNF2, RNF207, RNF223, RNF26, RNF38, ROBO1, ROCK2, ROR2, RPA1, RPAP1, RPAP3, RPE, RPL10A, RPL12, RPL5, RPP21, RPRD1B, RPRD2, RPS27, RPS6, RPS6KA5, RPTOR, RRP8, RSBN1, RSBN1L, RSPH3, RTF1, RTP4, RUFY1, RUNDC1, RWDD3, RXRA, RYBP, RYK, S100A6, S100P, SAE1, SAMD11, SAMTOR, SAP30L, SARM1, SARS2, SART1, SATB1, SAXO6, SBSPON, SC5D, SCAF4, SCAF8, SCAP, SCARA5, SCARB2, SCCPDH, SCIN, SCMH1, SCN11A, SCPEP1, SCRIB, SCUBE2, SCYL2, SCYL3, SDAD1, SDC1, SDK1, SEC23IP, SEC24B, SELENOM, SEMA3A, SEMA3C, SEMA3E, SEMA3F, SEMA4B, SEMA4C, SEMA5A, SEPTIN10, SEPTIN9, SERINC2, SERINC5, SESTD1, SETBP1, SETD1B, SETD2, SETD7, SETDB1, SETMAR, SF3A1, SF3B1, SF3B4, SGCZ, SGF29, SGPL1, SH2D3A, SH2D4A, SH3BP1, SH3GLB2, SH3PXD2B, SH3YL1, SHB, SHH, SHISA5, SHISAL1, SHPRH, SHROOM1, SIGLEC15, SIGLEC6, SIGMAR1, SIN3A, SINHCAF, SIRAL2, SIRT1, SIX5, SKAP2, SKIC2, SLAIN2, SLC14A1, SLC16A5, SLC1A5, SLC20A1, SLC24A1, SLC25A28, SLC25A38, SLC26A5, SLC29A3, SLC2A12, SLC2A4RG, SLC2A8, SLC2A9, SLC35A1, SLC35E1, SLC35E3, SLC38A10, SLC39A6, SLC44A3, SLC46A2, SLC4A2, SLC4A7, SLC5A7, SLC67A2, SLC75A1, SLC7A8, SLC9A1, SLC9A9, SLFN5, SLITRK6, SLK, SLMAP, SLTM, SMAD2, SMAD3, SMAD4, SMAD5, SMARCAL1, SMARCC1, SMARCC2, SMARCE1, SMC5, SMCHD1, SMCR8, SMIM22, SMTN, SMYD4, SNAI2, SNAP29, SNAPC2, SNCG, SNRNP200, SNTB2, SNX14, SNX15, SNX19, SNX2, SNX21, SNX27, SNX29, SNX31, SNX7, SNX9, SOBP, SON, SORBS1, SOS1, SOWAHB, SOWAHC, SOX13, SP1, SP2, SP3, SP6, SPATS2L, SPG11, SPG21, SPICE1, SPIRE2, SPNS1, SPOCD1, SPOP, SPOUT1, SPTLC1, SPTSSB, SQSTM1, SRC, SRCAP, SRD5A3, SRF, SRMS, SRP68, SRRM2, SRSF4, SSH3, SSPN, ST13, ST3GAL4, ST3GAL5, ST8SIA1, STAG1, STAM2, STAT5B, STAT6, STAU1, STIM2, STK24, STK38, STN1, STON1, STX16, STX17, STXBP4, STYK1, SUCO, SUDS3, SUFU, SUMF1, SUMF2, SUOX, SUPT20H, SUPT6H, SURF6, SUSD1, SVIL, SWSAP1, SYDE2, SYF2, SYNCRIP, SYNJ2BP, SYNM, SYNPO2, SYPL1, SYS1, SYT8, SYTL1, SYTL2, TAB1, TAB2, TACR3, TACSTD2, TAF5L, TAF6, TAF6L, TAF8, TALDO1, TANGO6, TANK, TAS2R16, TAS2R38, TASOR, TAX1BP1, TBC1D1, TBC1D17, TBC1D19, TBC1D2, TBC1D20, TBC1D2B, TBX2, TBX20, TBX3, TBX4, TBX6, TCAF2, TCF12, TCF21, TCOF1, TEAD1, TEAD3, TERF1, TES, TESC, TFCP2, TFDP2, TGFB1I1, TGFBR3, TGIF1, TGS1, THAP11, THAP4, THAP6, THAP8, THEM4, THEM6, THG1L, THOC5, THUMPD1, TIGD2, TIGD5, TIMCC, TIMM10B, TIRAP, TJP2, TKT, TLE5, TLN1, TLR3, TM9SF2, TM9SF3, TMBIM6, TMC1, TMC4, TMC7, TMCC1, TMCO4, TMEM108, TMEM117, TMEM123, TMEM127, TMEM131, TMEM150A, TMEM184A, TMEM200B, TMEM218, TMEM245, TMEM252, TMEM260, TMEM45B, TMEM51, TMEM62, TMEM64, TMEM68, TMEM69, TMEM80, TMEM87A, TMEM87B, TMEM8B, TMEM97, TMPRSS4, TMT1A, TMTC2, TMTC3, TMUB2, TNFAIP2, TNFRSF21, TNFSF15, TNIP2, TNPO3, TNRC18, TNS1, TOB1, TONSL, TOP1MT, TOP2B, TOR1AIP1, TOX3, TOX4, TP53, TP53BP1, TP53RK, TP63, TPBG, TPR, TPSAB1, TPSD1, TPST1, TRADD, TRAF4, TRAF5, TRAF7, TRAFD1, TRAK1, TRANK1, TRAPPC11, TRERF1, TRIM16, TRIM26, TRIM27, TRIM28, TRIM31, TRIM33, TRIM34, TRIM38, TRIM39, TRIM4, TRIM49D1, TRIM56, TRIM6, TRIM68, TRIOBP, TRIP11, TRIP6, TRIQK, TRIT1, TRMT10B, TRMT61A, TRMT61B, TRNAU1AP, TRPA1, TRPC3, TRPM7, TSC22D2, TSEN2, TSEN34, TSHZ1, TSHZ3, TSPAN1, TSPAN14, TSPAN15, TSPAN2, TSPYL5, TSTD2, TTC12, TTC23, TTC28, TTC31, TTC9C, TTF1, TTI1, TTLL3, TUBD1, TULP1, TUSC3, TWF1, TXNDC17, TXNRD1, TYW1, TYW3, UBAP2L, UBE2E3, UBE2I, UBE2Q2, UBE3B, UBE3C, UBOX5, UBP1, UBR1, UBR2, UBR4, UBR5, UEVLD, UFL1, UFSP1, UGT2B28, UNC45A, UNC5B, UNC93B1, UNK, UPF1, UPF2, UPK1A, UPK1B, UPK2, UPK3A, UPK3B, UPK3BL1, URB1, URI1, USB1, USP19, USP20, USP21, USP31, USP34, USP39, USP40, USP8, USPL1, UST, UTP25, UVSSA, UXS1, VANGL1, VANGL2, VCL, VEZF1, VILL, VIPAS39, VMA22, VMAC, VPS11, VPS13B, VPS13C, VPS26C, VPS35, VPS36, VPS4B, VPS51, VPS52, VPS72, VSIG10, VSIG2, VWA1, VWA5A, VWA5B1, VWA8, WASHC2C, WASL, WDR1, WDR27, WDR48, WDR6, WDR70, WDR77, WDR81, WDR82, WEE1, WFDC10B, WFDC13, WFDC2, WFS1, WHAMM, WIZ, WLS, WNT5A, WNT7B, WNT8B, WWTR1, XPC, XRCC1, XRCC5, XRN2, YAP1, YARS2, YLPM1, YPEL5, ZBTB1, ZBTB12, ZBTB22, ZBTB26, ZBTB4, ZBTB40, ZBTB44, ZBTB45, ZBTB49, ZBTB8A, ZC3H10, ZC3H4, ZCCHC4, ZDHHC13, ZDHHC2, ZDHHC20, ZDHHC24, ZDHHC3, ZDHHC4, ZDHHC5, ZDHHC7, ZEB1, ZFAND3, ZFC3H1, ZFHX3, ZFHX4, ZFP36L1, ZFP62, ZFP64, ZFP69, ZFPL1, ZFYVE21, ZHX1, ZKSCAN3, ZKSCAN7, ZKSCAN8, ZMIZ1, ZMYM1, ZMYM5, ZMYND11, ZMYND8, ZNF12, ZNF124, ZNF134, ZNF136, ZNF14, ZNF142, ZNF154, ZNF155, ZNF16, ZNF160, ZNF174, ZNF175, ZNF180, ZNF197, ZNF211, ZNF214, ZNF217, ZNF219, ZNF222, ZNF223, ZNF225, ZNF239, ZNF264, ZNF268, ZNF277, ZNF28, ZNF280D, ZNF282, ZNF287, ZNF292, ZNF3, ZNF317, ZNF319, ZNF320, ZNF322, ZNF324B, ZNF329, ZNF33A, ZNF33B, ZNF343, ZNF345, ZNF347, ZNF350, ZNF354A, ZNF358, ZNF362, ZNF383, ZNF384, ZNF394, ZNF397, ZNF398, ZNF407, ZNF408, ZNF410, ZNF416, ZNF426, ZNF43, ZNF436, ZNF439, ZNF44, ZNF440, ZNF443, ZNF446, ZNF45, ZNF454, ZNF468, ZNF48, ZNF480, ZNF486, ZNF490, ZNF500, ZNF502, ZNF510, ZNF512, ZNF516, ZNF518B, ZNF543, ZNF552, ZNF557, ZNF561, ZNF562, ZNF564, ZNF572, ZNF580, ZNF585B, ZNF586, ZNF587, ZNF587B, ZNF600, ZNF609, ZNF611, ZNF613, ZNF616, ZNF619, ZNF623, ZNF626, ZNF627, ZNF629, ZNF649, ZNF654, ZNF655, ZNF66, ZNF662, ZNF665, ZNF675, ZNF687, ZNF69, ZNF699, ZNF701, ZNF71, ZNF726, ZNF737, ZNF74, ZNF747, ZNF765, ZNF766, ZNF768, ZNF770, ZNF775, ZNF776, ZNF777, ZNF784, ZNF785, ZNF786, ZNF79, ZNF791, ZNF792, ZNF799, ZNF808, ZNF813, ZNF816, ZNF823, ZNF827, ZNF835, ZNF844, ZNF845, ZNF846, ZNF852, ZNF860, ZNF865, ZNF880, ZNF888, ZNF90, ZNF91, ZNF93, ZSCAN12, ZSCAN20, ZSCAN21, ZSCAN23, ZSCAN25, ZSCAN29, ZSCAN4, ZSCAN5C, ZSCAN9, ZSWIM1, ZXDC, ZYX, ZZZ3
Column: 41467_2020_20087_MOESM11_ESM.xlsx-Supplementary_Data_8B-FinucaneSEG_Bladder
Caption: S-LDSC. We determined that the non-coding annotations retained the bulk of the overall signals (**8**)  Supplementary Dataset 8

Paper: PMC7721881 (part 20 of 81)
